Paper: PMC5673532
Source: Rummagene, which extracts columns of genes from supplementary tables. Genes are given as human symbols even where the study used another organism, and not in the table's order.

Column: v1.xml-Table_1-Gene
Genes (16): DES, STIP1, STMN1, KRT1, TBCA, KRT9, XPO1, DAAM1, MAST2, COPB2, DPYSL2, TGM2, MAPRE1, ABRACL, FSCN1, CHEK1

Column: v1.xml-Table_2-Gene
Genes (8): RPL9, RPS25, RPL27, RPS10, RPS18, RPL7, RPS5, RPS11
